Source: Rummagene, which extracts columns of genes from supplementary tables. Genes are given as human symbols even where the study used another organism, and not in the table's order.

Genes (6): IL20RA IL10RB IL22RA2 IL20RB IL22RA1 IL10RA
Column: Table_2.xlsx-Table_S2-Unnamed_4
Caption: Click here for additional data file

Genes (12): IL22RA2 IL22RA1 SOCS3 HSPA5 FGF19 DDIT4L C6 IL22 FGF7 HAMP RORA IL12B
Column: Table_1.xlsx-Table_S1-Unnamed_2
Caption: Click here for additional data file

Paper: PMC8573258
